Paper: PMC12602366
Source: Rummagene, which extracts columns of genes from supplementary tables. Genes are given as human symbols even where the study used another organism, and not in the table's order.

Column: 41380_2025_3176_MOESM1_ESM.pdf-7-Gene
Genes (5): SOX1 IL6 GAPDH ACTB GFAP

Column: 41380_2025_3176_MOESM2_ESM.xlsx-Sup_Table_3-Unnamed_2
Genes (887): HMSD MAL TRPC7 SALL3 ITPKB GSTT2 CRYAB IKZF3 CCBE1 CES1 IL18RAP CCKAR TMEFF2 TMC5 PSCA KCTD16 GNA14 STEAP1B OR2W3 PKHD1L1 SERTM1 DDC COL1A2 LRRC10B EXO1 ADAMTS18 FRMPD4 PRAM1 ZNF285 SP5 CBLN2 SLC22A31 OPLAH MYCN MYOT NTSR1 TBX15 LY6G5C CD207 TSPAN2 HYDIN GBP4 TFCP2L1 CFI CFTR IGF2 CMTM1 SLC9B1 CYP2D6 RSPH10B2 MGAT4C ISLR KCNJ5 ZFR2 SOX14 FIGN GABRA1 ZFP28 KLF5 KHDRBS3 MCOLN3 SLC43A3 NOTCH2NLR GRID2 NPM2 TYW1B UBE2QL1 CTCFL MSX2 MMP10 TAL1 TRIM58 DNAJC12 ADAD2 SPOCK3 DSC2 CLVS2 STAC2 PADI2 OR10A6 GRIP2 RAET1E HSPA6 GSTT2B ZNF135 FERMT1 TMC3 CA2 TGM5 GATD3 LTA NMBR CHCHD2 TTC6 EPHX3 GLT1D1 LRIT3 PLXDC1 NPHS1 WDFY4 HOXA10 HOXD4 PIWIL2 CEMIP CD1D PTPRC RAB6D FOXA1 CIDEB CFAP45 ABCG5 DCHS2 EDN1 FAM24B IAH1 ZNF695 IKZF1 POTEE FOXC2 HABP2 FPR3 CYP24A1 SCN4A QRFPR TEC XPNPEP2 MUC2 CLDN4 RIIAD1 CNPY1 LUM SEC31B SLIT2 CHIA CIMIP2C CA1 SOX1 CFAP47 FGF14 FUT3 MT1F TMSB4Y SLC28A2 LGI3 ADAP1 CD36 BHLHE22 FBXO27 TRDN COLQ INHBE MACC1 CBLN1 ARHGDIB CDKN2A ETV2 COL26A1 FGF5 PPP1R1B ZNF835 SIDT1 CRABP1 TMEM196 HTR6 HOXA4 PPP1R3C LRRK2 SNTG2 CTNNA3 SPTB HMCN1 NPAP1 CORIN HOXB9 ATP8B4 SLAMF9 DSC3 MYT1 ADH4 RUBCNL EPHA3 ZNF90 CHRNA4 TNS4 CHST5 ARHGEF5 RUNX1T1 ZNF439 DDX60L METTL27 SLC39A4 ADCY10 AKR1B10 PTPRN2 CLDN1 ELAVL3 VCAM1 VSIG2 REC8 CDH4 FMN2 ZNF208 PRRT1B LPA DNAAF19 GSAP NPR2 SLC6A15 SLC23A1 SLC18A2 IZUMO1 H3C3 MAP10 CFAP74 C6orf141 CPZ PRSS56 TNFRSF1B OR2L8 LRRC55 ZNF558 PRMT8 PTGER3 FAIM OLFML3 NPC1L1 C1orf141 TH PCDHGB3 NR2F2 EPHX4 CACNA1E HGF SIGLEC10 VIP NKX1-2 NPL ZNF568 SLC16A8 SPON1 SPDYE2B MAPK15 RGS4 HTR1D CTSF COL24A1 HS6ST3 AQP4 LRRC61 RSPO4 MILR1 COL5A3 HOXB5 SLC12A3 TSPYL5 FBXO24 CHST9 COX6B2 EREG GBP1 ZNF257 ATP1A3 CDC42BPG BDH1 OR4F21 PCDHGA4 ACTL8 ADGRE2 BRINP3 CGAS KCNA4 TPH1 GPC3 PRR5-ARHGAP8 POTEI MEIS2 TCHH IGSF11 DAW1 RARRES2 TMEM81 CHRM5 TMEM233 GABRQ ENKUR MSC DNAJC15 DRD1 CNTFR HMX3 KCND3 STRC BMP5 TGFA ZNF454 ADGRG6 FXYD2 CSMD3 TRPA1 ITGBL1 OR10D3 NEUROD1 PRR33 SPSB4 ICOSLG TMEM217 PLAC1 CNTN2 CSMD1 ORM2 NTRK2 KCNS3 TPH2 TRPC4 CYP26B1 KIF21B ADGRF3 PLIN1 FLI1 CFAP300 SHISA9 ERBB4 GYPE TBX18 FGF19 GPR50 FOXP2 RIPK3 NHLH2 SLC30A8 ZNF354C HEY2 ADAMTS20 HAS3 PTPRT IL7R MYO1A FOXE1 HOXC10 MYH16 MEI1 FES LENG9 RGS8 MMP23B IL13RA2 OR2AK2 HMGB4 TRPM1 LRATD1 GLUD2 NKX2-1 CAMKV GLRA2 ASPM NPNT ZNF667 RIBC2 ADAMTS4 MTUS1 GREM1 FTCD FBXO43 MYH2 CHRDL1 POU2AF3 SLC17A8 TMEM156 ZNF736 OAS2 COMT OR4F5 GRIN3A NPIPA3 TMPRSS5 JUP PCDHGA6 CNTNAP5 OLR1 ZPLD1 CRYBB2 TINAGL1 MAP4K1 FAM163A CPNE4 WNT3A CAPS2 OR2L13 RAB3C SLCO2A1 SLC10A6 KCNK10 ST6GALNAC2 ARRDC4 NNAT TTR BOLA1 TKTL1 LBX2 CR1L SHE FAM90A1 GMNC RENBP ABCA13 TNFRSF10A LRRC43 SERPINC1 F13A1 MT1X OTP ZNF511-PRAP1 HEPHL1 ACSM2A GRM3 RDM1 XAF1 H2AJ NME9 MYLK3 TNS3 CDKL2 FCGR2A NKAIN3 OR6J1 TMPRSS4 ADAMTS16 GRHL3 MMEL1 TMEM215 PAX2 KRTAP5-8 SPATA31G1 TMEM145 CXCL5 LTF TMEM255B C10orf67 MAP3K7CL MTUS2 MAB21L1 UPK3B LDHAL6A SAXO2 NLRP2 DNAAF3 CNTNAP3 RFPL4B KMO SP140L SEMA4A ARX DKK1 INPP5F DNAH10 TNFRSF10C MT1E SERPINE1 H2AC21 SCEL RHOU LAMP3 PCDH15 PINLYP SUPT20HL1 ANKRD18A CSF3 APCDD1 MATN1 LDLRAD2 HOXA7 H4C15 CELF3 GREM2 PAX3 USHBP1 GRIN2A FIBIN KIF26A PMP2 PCDH8 RND1 HOPX ADAM12 OR2L3 RSPH4A TXNRD2 ANGPTL2 OR8A1 DMRT2 RYR1 TRIM67 NDNF VXN CFC1 FCRLA HOXA9 H4C13 REPS2 ADCYAP1 SPAG6 TRIM61 GRIK4 SLITRK1 SERPINB4 IFITM10 POU5F1B EDN2 CHAT SP9 DBX1 KLHDC8A STAT6 USP17L7 MMRN1 ALOX12B DLX5 SIGLEC16 TMC8 HOXB8 OCSTAMP PMFBP1 CMTM5 OR51E2 POU4F2 XIRP2 DRC1 GUCA1B DCN DLX1 RALYL RGS7 RFX4 TBC1D3G PRELP DCC PERCC1 CRB2 FOXJ1 GSTA1 EFHB IGFL4 ZNF300 CXCL8 DTL ACOT12 PEG3 PCDHGA7 HOXB6 AGBL1 CCDC89 TBX3 LCP2 VEGFC CD3E COL3A1 TFAP2A PLPPR1 LHX1 GABRA4 H2AC16 LRP2 GSTM1 COL8A1 C9orf153 ATP13A4 BHMT2 BEST3 CLEC3B NPIPB15 GDA SLIT1 TNFSF14 BEX5 MADCAM1 WNT7B OR52I2 E2F8 GALR1 KCNJ2 SLC1A6 LGSN MSL3B CD34 HOXA11 CCDC194 NHLH1 CENPF ADM CATSPER2 CFAP43 MYO5C OR1C1 GRP ZNF726 H2BC14 USP17L2 RAB6C GIPR HSD17B3 GRM6 UNCX MUC5AC IL33R IGFALS SLC26A9 KCNE3 PDE1B CASP4 RIMKLA GRIA4 GREP1 CPQ FAM135B SLC35F4 DTX4 CNTNAP3B AKR7L BAAT GTF2A1L KRT18 ATP6V0D2 NKX2-2 TPTEP2-CSNK1E JAML SIAH3 ITK GPA33 MAP3K15 ACE2 POU4F1 AOX1 SHBG FGD2 ANGPT4 CALML6 PRIMA1 ENPEP CDSN PCDHGA8 CD38 RGPD1 GRIK3 ATP10B SGCD ISM2 SYTL3 BTLA TMPRSS11B MARCHF10 VIPR1 ACTR3C PHF24 OCIAD2 LAPTM5 SULF1 KHK NEUROD6 TNFSF15 MLIP ZMAT4 HOXD11 VAT1L PCDHGA3 VEGFD WNT10B NPY H2BC10 IRAK3 PRLHR SCIMP LBP TRPM8 MYO7B PLET1 PNOC IGFBPL1 POU2AF1 CAPN9 MMP1 OSR1 PXDNL SLC16A12 SHH DIRAS2 TREH SEC14L6 ICAM5 ARMC3 ZNF804A SPAG4 FPGT CD274 LIF RBM11 ITIH4 CTRB1 ZNF502 PZP ANK1 RUMY4 KLHL1 EVA1C ZDBF2 TMEM132C FAM124A H4C6 ALPK2 PDE1C KCNH5 ADRA1D LIN28A CUX2 CP SCML4 NKX6-2 NPPC RHD NKX2-4 LRRC74A RND2 STAB2 SHOX2 HOXB7 OR4F29 GALNTL6 SLFN12 GOLGA6L4 DPYS SLC47A1 SH3BGR CLDN11 DLX2 H2BC6 ETV3L CYP46A1 SMIM22 PNPO MYB LIPC FAM221A ADAMTS19 TAC1 DIRAS3 OR8B3 TEKT2 USH1C NPIPB6 MMP7 MPEG1 IL16 FOXL1 C2orf80 PCDHGA5 ADGRA1 HCRTR2 HCAR2 CDHR2 CYTL1 LY6K OLAH PIK3C2G THBS4 MUC5B EFCC1 CORO6 TMEM132D ZNF594 VWDE KCNE4 KCNU1 PATE4 SOSTDC1 PKIB NGF ASIC2 PTPRB GRK7 OSBP2 NEK2 PNMA8C HYAL1 TNFRSF6B FOXA2 SCRT2 TAFA5 NPR3 MPPED1 ELAPOR1 TTLL9 HS3ST4 NOS3 NUF2 RIMBP3C AK5 TRHDE PAX7 HP KCNK5 TEK SERINC4 CTAGE9 GP6 MAOB ADA2 BAIAP3 SLC25A18 OR2L2 REELD1 MUCL1 FEV RASGRP3 PCDH11Y PRSS23 UMODL1 GLYAT LTBP1 WNK2 DISP1 TMPRSS7 LHX6 MYO3B SELP CFAP276 RUMY3 GATM TFAP2B TCEAL2 CDK15 ARHGAP36 SKOR2 LRRTM4 KCNJ15 LMOD2 OR7D4 ANXA8 NRK DRC5 HSD17B6 TBX21 TNFRSF10D C11orf96 OCA2 TEX22 SVOPL WNK4 OR8G1 C19orf38 PWWP3B OR2L5 HOXA5 SMIM21 CPNE8 LRRC14B NTN1 BATF2 IGFBP3 LYNX1-SLURP2 ADGRV1 GOLGA8K ANKRD55 PLPPR5 ALCAM CRH GAS2L2 RSAD2 MYL10 ADCY4 IL1RN RTN4RL2 FOXS1 PVRIG TMEM45B PTN ESRRG MUSTN1 TPPP PAPPA2 OPRM1 C19orf73 SLC15A2 RCAN1 LIPI TNFAIP3 CHGA CCR5 PDLIM1
